Paper: PMC4532059
Gene lists read by software from the paper's tables and supplementary files (Rummagene). Names were converted to human gene symbols, whatever the organism studied; row order is not kept.

Column: kjim-9-1-32-6.nxml--Variable
Caption: Crude DATA (Table 2–**4**)  Correlation between Various BP Differences and UAER in Whole SubjectsD1D2D3D4D5D6D7D8
Genes (5): UBA7, MAB21L3, ACKR2, DIO2, DIO3
